Paper: PMC3332305
Gene lists read by software from the paper's tables and supplementary files (Rummagene). Names were converted to human gene symbols, whatever the organism studied; row order is not kept.

Column: v1.xml-Table_1-ProteinNames
Genes (8): CDC20 CDC6 DNTTIP1 OFD1 PHF8 RBL1 THRAP3 TRERF1
